Paper: PMC12271527 (part 1 of 2)
Gene lists read by software from the paper's tables and supplementary files (Rummagene). Names were converted to human gene symbols, whatever the organism studied; row order is not kept.

Column: 41467_2025_61348_MOESM3_ESM.xlsx-DEGs-id
Genes (572): FAIM2, AKR7A3, ZNF667, DCHS2, NAALADL1, FAR2, ZNF474, PDCD1, DNAJA4, MYO1A, MACROH2A2, IKZF1, PTCRA, HOXB2, CD300LF, OTOA, MS4A1, C4A, SERPING1, H1-3, PKD2L1, CCL23, APOC2, CSF2RB, MS4A6A, CLEC17A, KCNJ2, SIGLEC16, RETN, GFI1, KCNK10, PPBP, GPR132, GOLGA6L10, GCSAML, MTMR8, AKR1C8, H4C4, IL36R, TSLP, ERV3-1, CNTNAP3C, S100Z, DNASE1L3, LST1, TMEM255A, SLC46A2, VSIG4, GIMAP8, APOL4, MRC1, SULT1A2, PLVAP, ATP1B2, HCAR2, SOX30, RNF39, CD1E, OVOL1, GPR142, PNOC, HS3ST2, FGD2, NCF4, LTF, KEL, MANSC4, SPESP1, IL12B, KRTAP2-3, CD48, PRSS2, PTGDS, ZMYND15, SUCNR1, FCGR2B, HDC, TLE4, CD36, RHBDL1, CLEC4D, PCDH12, GIMAP7, ZNF597, CYSLTR1, CLMB, CYSLTR2, AKR1B15, RUBCNL, GPT, MRGPRF, LGALS2, LILRA5, THNSL2, NID1, COX7A1, CD1A, GPR82, TNFAIP6, XYLT1, CD300LB, OCSTAMP, MAP1LC3A, ARL11, VANGL2, AGRP, PRSS21, LTB4R, CBS, TASL, SLIT3, TMEM176A, FOLR3, SLC11A1, CATIP, GPC3, VWCE, TFEC, EPHB1, C17orf107, GDF3, RGPD1, UBASH3A, CCDC170, DHRS9, CR2, FAM209B, KCNA10, PLA1A, S1PR4, SVEP1, CEACAM8, OXER1, MPV17L, FFAR4, LOC102724560, PLD4, SPI1, FCRLA, TMEM220, COL23A1, ALOX15B, SASH3, NETO2, SPINK1, NRIP3, MPO, PPP1R17, TRAF3IP3, ITPRIPL1, CORO7-PAM16, FCGR1A, EGR4, SLC16A8, CST6, NTN5, CEP295NL, ADCY4, TRPV4, SLC5A4, CLEC12A, OR8G5, FAM135B, PTPRO, KCNA3, UCHL1, AIF1, KLRG1, SLC60A1, TM6SF1, GAL, MCEMP1, ISL2, MNDA, ZNF727, C11orf21, NIPAL4, CBFA2T3, PPEF1, EBLN2, MUCL1, TMEM273, PCDHGB5, APOBEC3A, P2RY10, FXYD2, LILRA6, GPR34, PRSS41, DUSP29, AGER, TMEM132D, ZNF229, TLR7, CARD9, SLC36A3, TMEM150B, IFNL3, ELMO1, FBXO15, HGF, P2RY12, DNASE2B, CHIT1, NDN, C1orf54, COL26A1, OVCH1, ADGRE3, PLA2G7, GPR35, CLEC2D, RIMBP3C, NDP, MEI1, SULT1A1, LILRB5, TNNI2, CHRNA6, GATM, HAMP, MARCHF1, EVA1B, SLC24A4, MS4A14, SIGLEC1, ZDHHC19, NKAPL, KLHL6, GPR27, EIF4EBP3, KCNK13, LRRC25, SIGLEC11, LPO, GPA33, CLEC6A, MPZ, S100B, FCER1A, DCDC2, CCL18, KCNAB1, NLRC4, KLHDC7B, GPR84, GSDMA, DENND2D, CNRIP1, COLQ, LYL1, EPHX3, SIGLEC6, CCR2, CCL13, ERP27, SLAMF1, CDKN2B, ADAMDEC1, IL2RG, CYBB, MMP12, DPEP2, SNURF, HLA-DQA2, PLEK, ZNF513, CPAMD8, QRFP, CD37, C1QA, SLC6A7, ALPK3, CCL4, LY9, C2CD4A, AMY2B, MS4A3, CCR6, ACRBP, C1QB, MYO15A, CLC, DNAAF1, PCK1, TEX54, SNRPN, PTGES3L, BIRC7, APOC4, SLAMF6, MOGAT1, KIF12, LIPN, CAPN3, EVC2, DOK2, HAL, ITGA11, SIGLEC10, RUMY4, GPRIN3, CD84, KCNE3, WNT4, CLEC7A, ZNF541, RASGRP4, FOLR2, P2RY11, JAML, LY86, SLA, CCR3, LOXHD1, CD300E, MROH7, CCL7, CNTLN, IRF4, FGFBP2, RASAL1, ATF7IP2, ADRB3, MSR1, POLR2J2, CCL4L2, KCNJ14, C1QC, JCHAIN, HPGDS, OSM, SIRPB2, HGD, DCSTAMP, ACSM1, ZNF366, IL27, CSF3R, COLEC10, DNAJC25-GNG10, ORM1, NLRP12, TRPC5OS, HTRA4, PEG3, F5, SIGLEC5, PPP1R16B, SMIM10, DNAJC5B, UPK3BL2, BEX4, SIGLEC12, CD244, IRF8, GREM1, TIFAB, TMEM52B, HCAR3, MSC, HNRNPCL3, HLA-DOA, MYO1G, TBX21, KRT6B, SLC22A13, RGS1, SEMA5B, PDE6G, TNFRSF18, ITGA4, RHOH, HCK, VTN, CDH23, LILRB1, GTSF1, ACSM5, NFAM1, AOC3, PRUNE2, NECTIN4, P2RY8, DUXB, CEACAM4, CYP4F22, GRIN3A, RNF17, GIPC3, RBP4, HACD4, KLHL9, CXCR2, SHOC1, TXLNB, PDE6B, CHRNE, HUS1B, ORM2, SLC18A2, AGAP4, IPCEF1, IGSF6, OR6K3, GPR75, LILRB4, GPD1, FCGR3B, ZP3, TSHZ3, LYZ, MMP2, FGR, SERPINB3, CMTM2, MFAP4, MUC7, ANKRD66, CXCR1, POMC, TYROBP, CD52, ADHFE1, SIGLEC14, FUOM, PTPN7, TNFSF12-TNFSF13, GIMAP1, DSG3, FBN2, TPRG1, CR1, PCARE, ABO, PIWIL4, P2RY13, CD93, LILRA1, ZIK1, KRT34, CTSK, KCNMB4, FAXDC2, HAS1, TAGAP, ZNF677, HK3, BLK, CD28, NMRK2, LILRB3, NUDT10, ZGLP1, ATP8B4, FCGR3A, LPAR6, SLC8A1, SLC34A2, MTAP, MYBPC3, CLEC4E, PCDHGA2, XKR3, RNF103-CHMP3, H3-5, ENTHD1, PTPRC, SLCO2B1, ALK, EMILIN1, ABCB4, ZNF135, KCNMB1, CLEC4G, UNC80, DRC1, ALG1L2, AMZ1, TMEM114, SGPP2, TLR8, CD1C, C1orf115, S100A12, TNFSF8, GRAP, PILRA, PTCHD3, TVP23A, HNRNPCL2, COXFA4L2, HRH4, PRSS57, CD1B, HOXA5, GLT1D1, SIGLEC7, DLEU7, STAP1, CIMIP2A, GAL3ST2, CHST13, OR6N1, SPATS1, HCST, P2RY1, NEFH, XPNPEP2, CD19, CD300A, ANXA9, CHI3L1, ANPEP, CLEC10A, NPIPB15, SV2C, SIGLEC9, IGSF22, CCR5, SEMA4A, COL14A1, TREML4, FGL2, POTEH, SYCE3, HBB, CD180, CCL22, FCGR2A, PNPLA1, IL17REL, SV2B, TCL1A, CPNE9, HOXA1, CFTR, RGPD4, CYTL1, CLEC5A, CD80, CIROZ, MUC20, TPSAB1, FABP3, MYBPH, FCN1, STAB1, CXCR5, UBXN10, ABI3, NCR3LG1, RIMBP3B, TMIGD3, NPIPA6, IL36RN, AQP9, TREML1, NPIPB2, GOLGA8O, SCG3, TIPE2, TRIM58, GRIN2A, L1TD1, DIRAS2, CD4, RHCG, C16orf86, PRAM1, SIRPD, CCL17

Column: 41467_2025_61348_MOESM3_ESM.xlsx-UDEGs-id; 41467_2025_61348_MOESM4_ESM.xlsx-Sheet1-id
Genes (147): SMPD3, CYP26A1, C22orf42, CHGB, XNDC1N, BMP6, CLEC18C, TBC1D3D, OAZ3, SEZ6L, NPB, UMODL1, NNAT, PCDHGB4, TNNI1, CLEC18B, CD8A, CD7, CALR3, ZBTB16, CCDC154, GRM1, TDRD1, RAB44, DIO1, SYCP2, KCNK15, TBC1D3C, SLC39A12, MZB1, TNFRSF13C, SNX32, CNGA4, DBH, HNRNPCL4, DORIP1, GRIN1, ZNF469, TMEM240, C10orf143, SRPK3, SORCS1, SPATA4, CA5A, CBY3, CPXM1, COL5A3, AKR7L, ST6GAL2, CAPN8, SPAG6, NHLRC4, TBC1D3K, LRRC39, GLDN, CPB1, SCN7A, MBOAT4, LAMP5, AMIGO3, SDK2, MPIG6B, DDX43, NOS1, REC8, HBQ1, DEFB1, ADGRG5, PCDHGA12, WDR97, MYLK4, SLIT1, SEC14L5, TBC1D3E, RAD9B, RFLNB, CCDC42, ENPP6, HOXB4, TBC1D3L, DRC7, SPSB4, EFCAB6, SLC9B1, PLPP7, SPDYE2, GOLGA8K, STK32B, SPDYE2B, ZNF599, ANKLE1, FAM3B, GNAT2, NRAP, SCTR, NBPF26, HCRTR1, ABHD14A-ACY1, CCDC78, CELA3A, BNC2, ZNF572, AQP11, AVIL, MFAP5, ZNF665, SEZ6, CHCT1, TLCD4-RWDD3, EXOC3L1, LINGO3, COL25A1, SIT1, MAP3K7CL, GNMT, CPEB1, HEATR4, MAMDC4, MEIOSIN, TG, CD226, CTLA4, MEGF10, GJC1, CCL8, PTGDR, CD34, EPX, ADAMTS13, GOLGA8R, PRRT1B, BATF, CYP4F3, SPOCK2, GLIPR1L2, POPDC2, CRACDL, CATSPERB, ESPNL, DKK4, NACA2, CCL1, TSSK6, MST1, CLEC18A, TBC1D3, ABHD1

Column: 41467_2025_61348_MOESM3_ESM.xlsx-UDEGs-Symbol; 41467_2025_61348_MOESM4_ESM.xlsx-Sheet1-Symbol
Genes (152): TNNI1, CLEC18A, DBH, POLR2J2, HEATR4, CLEC18C, FAM3B, CCL8, CALR3, ZNF599, TDRD1, COL25A1, SMPD3, AMIGO3, EFCAB6, ESPNL, HOXB4, ZNF572, NHLRC4, MPIG6B, GRIN1, BMP6, SDK2, SCTR, DIO1, TBC1D3E, ENPP6, MRPS17, ABHD14A-ACY1, XNDC1N, SLC39A12, GJC1, EXOC3L1, TBC1D3C, KCNK15, SPSB4, NNAT, LRRC39, BNC2, GOLGA8R, HCRTR1, DDX43, CD7, ADGRG5, LAMP5, BATF, RAD9B, CBY3, CPXM1, CTLA4, SEZ6L, TBC1D3D, CCDC154, TNFRSF13C, CYP4F3, CYP26A1, SIT1, TBC1D3L, SCN7A, MFAP5, TSSK6, PCDHGB4, CPEB1, PRRT1B, CD8A, CCL1, ZNF607, PTGDR, CCDC78, COL5A3, GNMT, OAZ3, ABHD1, SPDYE2, TG, NBPF26, GRM1, MAP3K7CL, MST1, SRPK3, GOLGA8K, LINGO3, DORIP1, ANKLE1, SPAG6, GNAT2, MYLK4, ADAMTS13, UMODL1, CA5A, SEC14L5, SLIT1, DEFB1, REC8, RFLNB, CELA3A, NRAP, CRACDL, CHGB, SNX32, CD34, DKK4, TBC1D3K, HBQ1, SPATA4, AVIL, C10orf143, NOS1, HNRNPCL4, DRC7, GLIPR1L2, AQP11, TLCD4-RWDD3, C22orf42, CPB1, SEZ6, NACA2, PLPP7, THAP2, ZNF469, ZNF665, STK32B, CHCT1, RAB44, CNGA4, SLC9B1, CLEC18B, CATSPERB, SYCP2, POPDC2, MEIOSIN, EPX, TMEM240, CAPN8, SDHA, TBC1D3, MZB1, ANG, SPDYE2B, GLDN, ZBTB16, SPOCK2, CD226, MBOAT4, MEGF10, SORCS1, CCDC42, PCDHGA12, ST6GAL2, WDR97, NPB, MAMDC4

Column: 41467_2025_61348_MOESM5_ESM.xlsx-Sheet1-gene
Genes (1542): POTEG, ACY3, GAD2, ZBP1, SLC12A3, KASH5, GPR20, RHOH, GOLGA8M, SLC47A2, ACSL6, TRIM49D2, SMIM34, EXD1, CD248, CCR2, CLEC12A, PAPOLB, ZNF582, SCRT2, UBE2L5, C1orf54, TGM3, SIGLEC14, PNMA8B, IQSEC3, LILRA4, KLHL9, CLC, OR4F15, GPR27, UNC80, PRAM1, CYBB, NCR3LG1, PLA2G10, CYTL1, DNASE2B, HSPB7, FAM178B, CCR3, GRIN1, MTAP, GCSAML, STK32B, ADAMTSL2, SIGLEC5, GATA5, MEGF10, TMEM52B, SPATC1, C15orf62, RFLNB, VWCE, ZBTB16, GML, NACAD, SCTR, SCT, PEG3, ADRA2C, PTPN7, CLEC9A, SNX31, MYBPC2, PZP, TTC34, ALDH2, MYO1A, CATSPERE, TRIM69, SEC14L6, GPR18, MRGPRF, POLR2J2, LILRA1, HAPLN1, MYOM1, PLA1A, TAL1, FCGR1A, GTSF1, NWD1, SPINK2, CALB1, SLC18A1, MPIG6B, NRG3, PPIAL4E, KIR2DL3, EVC2, MOG, AMY1B, DLL3, FAM90A26, KCNJ1, SPDYA, HBQ1, UBASH3A, MACROH2A2, CYP3A7, PCYT1B, CACNA1B, SLC6A15, NLRP12, FLT3, TBX21, CD4, LRRC57, GPR84, PRRT1B, CHGB, TMEM232, VTN, TRMT9B, SPATA4, WDR45, UBE2W, OR6K6, TNFSF11, CCDC170, TMPRSS4, MFAP4, FUT2, S100B, GPR37L1, MYH7, UNC13C, CCL22, CHD4, ZBTB32, NACA2, VCX, ERMN, CD300A, SNRPN, RFPL4B, FCGR2A, SPATA31D3, GPRIN3, ZPBP, TMEM255A, FAM194C, MRO, EMILIN1, DCST2, CFTR, SEMG1, BMX, LDHAL6B, RBP4, KLHL33, C17orf67, GPRIN2, NPNT, PTPRC, DIRAS2, SGIP1, PTTG1IP2, NMUR1, CLEC7A, ADRA1D, ATP8B4, EPHX3, LRTM2, KRT9, TSPO2, ASGR2, FGFBP2, FAM222A, COLQ, UCP3, KRTAP19-1, OR51T1, JCHAIN, MEPCE, OXER1, ENTPD8, CHCT1, MAP3K7CL, CDKN2B, TRIM29, LST1, EXOC3L1, SBK2, PLSCR2, GPR171, TIPE2, APOBEC2, ZNF711, OVCH1, WBP2NL, MSC, CCDC197, CETP, PTPRN, OR13D1, ADRB1, PRSS57, ANKRD62, NUSAP1, CELA2B, ZNF474, PPIAL4D, FOLR3, TG, ZNF174, CT47B1, ZPLD1, LRCH2, ERAS, PRR23D1, GAL, NHLRC4, ATP1B2, LIPM, KLHL6, CD244, TMEM119, H2AC7, ISL2, SLC46A2, RFPL2, APOL4, SOX30, CIROZ, THPO, CA3, SIRPB2, BCKDHA, VEGFD, ABHD12B, NUTM1, DLEU7, FAM228B, S100Z, CTNND2, KMT2D, PPP1R14A, COXFA4L2, PLD4, KCNA3, ZNF705A, VIL1, FCRL2, P2RY12, IL17C, RASGRF2, PFN4, C1orf115, AMY2B, XKRX, LDHB, TBX19, GRM1, OR5W2, TSPAN7, CCR6, CD8A, SLC11A1, TMEM176A, POTEH, DPEP2, PPIAL4H, ADH1C, CLEC6A, SGPP2, CD36, CACNB4, CD300LF, GLDN, LINGO1, SPOCK2, STAP1, SPINK6, ARRDC5, ACE2, SIGLEC12, AQP11, CTAGE6, LRRC25, PNMT, CYSLTR1, TYROBP, DLGAP3, PTCD1, MS4A3, ZNF572, PCDHGA12, BORCS8-MEF2B, ESPNL, TCP11X2, OSM, OVOL1, NANOG, CD19, REC8, PRSS21, IL18RAP, FAR2, KRT34, SMIM35, SIGLEC9, INSM1, PCDHGB5, CELA3B, CXorf65, SDR9C7, OR5B2, EMILIN3, CYSLTR2, NBPF26, LOC102724971, NDN, LCE1C, MUCL1, EGFL6, F5, CCL17, GSTA3, TNP1, SIGLEC1, CTCFL, KRTAP2-3, ZAR1L, CAPN14, SV2A, EFCAB6, HCST, CTSK, JPH3, LMAN1L, PRSS41, MPO, TRIM31, MS4A2, NR1I2, CNTLN, ZNF723, CCDC160, SCG3, ZBED2, NPIPB15, GOLGA6D, ZMYND15, PKDREJ, IL40, TMEM220, CHRM5, CLEC4E, CDH16, SPATA12, ANPEP, TIFAB, HRH2, FGR, BEX4, KCNH4, ATP1A2, TMIGD3, ACVR1C, C22orf42, MPZ, SCYGR6, CHRNG, CBFA2T3, INSYN1, SYN2, CARD9, SLC51A, SDK2, RGS13, TPO, KCNK12, VSIG4, KCNB2, MGARP, DBH, MUC22, SIT1, PKD2L1, SLC13A4, HAL, ST6GAL2, SLC4A9, KRTAP4-6, PDE4C, TASL, PKD2L2, TMEM240, GYPE, FGD2, SULT1A1, UPK3BL2, AGER, GAL3ST2, IHH, RNASE7, GANC, NAALADL1, NECTIN4, DDX43, DEFA1, HSD17B13, BMP6, SH2D6, HSPB3, DIO1, CDH26, TDRD6, HCK, TSSK6, MS4A14, SLC38A5, CCDC154, ADORA3, ZNF534, TACR1, RAMP2, CEACAM3, CCDC89, SLC26A7, CHRNA3, APOC4, SLC26A9, BCL2L15, SLC18A2, CCDC141, MCF2, SLIT1, C1QTNF4, TLR10, NPIPA7, DENND2D, SLIT3, LTB4R, SLC34A1, CDKN2A, UTS2, IL17REL, PILRA, XYLT1, GATM, NPB, ERICH4, CLEC10A, RIMBP3C, CCDC13, GUCY2F, ACR, CST6, CDKL4, NID1, SNORC, PRSS27, GOLGA6L9, GJC1, SERPINC1, SLC14A2, HNRNPCL3, DNASE1L3, TMEM235, MEI1, CLDN20, DRICH1, LGSN, PGLYRP2, CCDC78, CHST13, CTTNBP2, ZNF117, DSG3, ADIPOQ, ATF7IP2, TRPV3, CDH23, NMRK2, SCX, SCGB1C2, TRPM1, AMN, MYLK4, KEL, INA, ITGA4, BNC2, HEATR4, FXYD3, ATP6V1E2, P2RY10, CYP3A4, PLAAT5, SACK1E, SYCE1, SLC60A1, MAS1, ADCY2, GIPC3, RAD51D, NETO2, NCF4, DNAJC5B, IGLL1, PROK2, SIGLEC11, CD226, GPR152, SEZ6, C2CD4A, CNBD1, CD2, ERV3-1, OR6N1, RGS6, S1PR4, HK3, TSGA13, CYP4F3, CYP26A1, SLC39A12, SCN10A, NLRC4, LRRC43, POU5F1, FCGR3A, MYO15A, GALNTL6, SDHA, RUFY4, FCN1, CCIN, ALPK3, SVOP, FBXO15, SHOC1, ZNF727, SLC5A4, SPDYE16, IL36R, CCDC158, SLC22A14, FAIM2, C1QA, MAB21L3, MEI4, UBXN10, GOLGA8K, CD300LB, NPY4R2, PPEF1, RPH3A, TXLNB, IKZF1, XPNPEP2, MCM8, TNFRSF13B, SIGLEC6, XRCC1, GSDMA, LTF, CALML6, AMZ1, CIB4, MYO1G, FSHR, PGA3, CYB561D2, CD3E, FAM135B, SLC9B1, DYNLT5, C19orf67, GDAP1L1, DEFB1, C11orf21, AQP1, MROH7, CBS, DPYS, CCL13, GJB6, RFPL1, CLEC17A, CD1A, DEFA3, APOB, SLC30A8, TSHZ3, KCNJ14, CLCN1, CNKSR1, WFDC10A, HOXA1, SUMO4, HORMAD1, CIMAP2, CR2, OC90, MYT1, GOLGA8O, ELMO1, ALK, LHCGR, FREM1, PLA2G7, SLC7A9, USP26, RASL10B, SLC25A34, GP1BB, SPI1, DCDC2, CLDN10, GLIPR1L2, CDHR4, CDH10, CCL4, NANOGNB, SASH3, CORO7-PAM16, SNURF, LRIT3, MARCHF1, SEZ6L, PROX2, CFHR1, ZNF135, IL12B, CIB3, CD1B, RPL3L, TIPE3, FCGR3B, FGF16, SLAMF6, NPW, CCDC144A, LY86, HCRTR1, CAPN8, ADHFE1, KL, CSF3R, KLRG1, AMBP, CYP17A1, FCER1A, GRIN2A, IZUMO2, AANAT, OAZ3, VCX2, TAC4, THSD7A, SPINK1, CCDC42, FAM180B, OGN, PNOC, MEP1A, PAMR1, LAMP5, KRTAP7-1, AVIL, HOXA5, DRD4, TAS2R30, KCNMB4, GRAP, ERP27, PPIAL4F, PHGR1, LRRC7, RIMBP3B, GCNT3, TBC1D3C, PDCD1, RNASE2, FAM228A, EPHB1, HTR3A, JAM3, LRRC63, CRMP1, C20orf202, PNMA6A, CCSER1, TCL1A, SEMG2, FRMPD1, CNRIP1, LILRB3, ERG, ETNPPL, LIPN, TPRX1, CD52, PI15, CIMIP2A, CMTM2, SERPINB3, CXCR6, MOV10L1, ABCB5, TGM4, FGFBP1, LYG1, IPCEF1, HGF, TOMM20L, ANKLE1, FCRLA, CD5L, TBC1D3E, IL2RA, CCDC184, EDA2R, CLEC5A, TMEM132C, GREM1, CYP21A2, FMOD, ZP3, ADCY4, MRC1, KCND2, PODN, RNF223, MYBPC1, OCA2, AIF1, RP1L1, KLRC4-KLRK1, GPR61, CHRNA6, ZNF365, CUX2, MZB1, CBY3, HCAR2, XKR3, OR2S2, CEACAM6, GOLGA8R, NRAP, GIMAP1, EBLN2, FCGR2B, ACSM5, SMG8, TDRD1, TEX46, PM20D1, TTBK1, HPGDS, NWD2, GATA1, SEMA4A, PRUNE2, ZCWPW2, HMGB4, DCTN1, NR2E1, HDC, LTV1, RPL17-C18orf32, SPHKAP, CYP2B6, KCNK13, TNNI1, LRRC39, TAGAP, LY9, PRELP, LEAP2, USH2A, ZAP70, GARIN5B, SMIM45, CD1C, MYBPH, TCEAL2, PRG3, NIPAL4, P2RY8, H1-3, LILRB1, TVP23A, SCN2A, ENAM, NFAM1, ADRB3, MED17, PRR23D2, ORM2, SYCE3, XNDC1N, HLA-DOA, IRF8, DOK2, THNSL2, CCR5, ZNF730, HOXB4, CFAP141, HTRA4, ZNF366, RND2, CD28, SPESP1, HAPLN4, PAGE1, ELN, ANGPTL1, FAM9C, QRFP, CCL4L2, TPSG1, SKOR1, FCRL1, DCLK3, CAPN3, HUS1B, RPRM, POPDC2, CYP3A7-CYP3A51P, GARIN3, KCNK10, TBX4, F10, S100A14, HNRNPL, GPR82, LYZ, KLHL31, TMEM114, PPP1R27, EGR4, AGAP4, SLC8A1, GRM2, CES5A, TRAF3IP3, RAB19, NPIPB7, RGS1, CD3D, COL5A3, FLACC1, CPNE6, GJC2, TLE4, KCNIP1, CTAGE1, CD84, TNFRSF8, NEFH, MTMR8, TMEM43, NNAT, MYBPC3, PHYHIP, MSR1, SPINK4, PCDH12, ABHD14A-ACY1, ACSBG2, GARIN2, RDH16, OR10C1, ANXA9, CIMAP1C, PCP2, GNMT, SV2B, PRR4, LPAR6, NYAP2, TAF7L, CHRNA9, TNNI2, FOLR2, CXCR1, CPEB1, DUSP29, KIF26A, TMPRSS5, CD37, SPACA3, AFM, LOC102724197, TBC1D3K, ZIM2, SPANXN5, NOX4, SLC7A4, ITIH1, FGF10, OR10AD1, DSPP, SORCS1, CRHBP, RUBCNL, TPTE2, PTPRO, CA5A, CCDC177, LRRC74B, GNB3, PDE6B, SCEL, SLC10A4, FAM186A, CLEC18A, SLC24A4, KIF12, GPD1, LCE1B, C1QC, HACD4, HRK, CLEC18C, PENK, OR2M3, TFEC, SEC14L2, C8orf89, MN1, LYG2, TRAPPC10, KRT39, P2RY14, PDGFRA, GFRA2, DAPL1, HYAL1, RHEX, ALG1L2, CD48, SHISA7, PGLYRP1, CLDN14, RSPH9, ZNF513, KCNV2, TRIM71, TEX54, PNLDC1, IGSF6, KCNJ2, TOMT, LGALS2, TEDDM1, RGPD1, RAD9B, SOX8, ACRBP, CHRNA10, ZNF597, TLR8, LILRB4, TMEM132D, PLA2G2A, FAM3B, HLA-DQA2, HRH4, CPXM1, BEND5, LMOD1, OR2M5, CSF2RB, ANKRD66, ATG9B, GPA33, RAB41, LMNTD1, PPP1R14D, HS3ST2, APOBEC3A, WNT4, FAM187B, IGSF22, GNRHR, MRPS17, TTLL13, H3-5, CEACAM4, SERPINE3, NANOGP8, STRA8, ZNF677, RALGDS, MBOAT4, RHBDL1, KRT23, TLR7, NBPF19, EVA1B, PCK1, TSBP1, ABCA9, ZDHHC19, UGT2A2, DPPA4, SLC34A2, WDR27, FUOM, ADGRG3, IFNL3, CEACAM8, SLC6A7, HOPX, CCL8, SRPK3, KIR3DL2, TMIGD2, AKR1C8, TREML4, SCGB1C1, KRT36, SV2C, SCN4A, ZNF679, CFAP99, IFNG, CC2D2B, MUC20, ABCB11, GALNT15, NRIP3, TMPRSS6, NDP, SEC14L5, GCSAM, ADAMTS13, RAB6D, ZNF471, P2RY11, GSG1L2, CCL1, PTGES3L, TNFRSF13C, TNFAIP6, AQP6, MAMDC4, PTGDS, ARL11, LIPC, EEF1AKMT4-ECE2, SPSB4, ASB14, SYT4, DAO, CPB1, PLEK, ZNF229, DNAJA4, MOGAT1, DLX6, RASA4B, IL36RN, ARHGEF25, ASB12, CACNA1I, NKAPL, SSUH2, TRIM51, SIGLEC10, CD34, PCDHGB4, GPR34, CPNE9, MANSC4, SPAG6, CRB2, LRRC4, RNF43, RAI2, DCDC2C, ABI3, CDH9, GDF3, ARID3C, PI16, HLA-DMB, DUXB, SCN7A, CD200, CXCR5, SLC22A13, DCAF4L1, LYPD5, MS4A6A, SYT3, TLCD4-RWDD3, GARIN4, OCSTAMP, CRAMP1, RUMY4, TBC1D3, OR8G5, ST8SIA2, SPATA31D4, AFF2, KRTAP13-2, FAM209B, FABP3, THAP2, HBB, MPV17L, S100A12, CD300E, CD200R1, SIGLEC7, TLR9, LOXHD1, IL33, KCNJ13, ZNF607, ATP13A4, CNTNAP3C, PTCRA, HOXB2, CFAP73, AQP9, HAMP, KCNK15, C10orf71, CHRNE, AKR7A3, RASAL1, SMTNL2, ANG, FAM151A, DORIP1, KIAA1614, YPEL1, CYP4F22, BHMT2, ACTRT3, CD180, IL2RG, CORT, OR4M2B, ABCB4, IL22RA2, FGL2, TEX19, LILRB5, CD7, CLMB, PMCH, SMIM24, LAX1, TNFRSF17, RAB44, GPR132, CYP2E1, COX7A1, FEZ1, MAP1LC3A, TAP2, CNGA4, ARHGEF33, RPL26, TMEM273, MSANTD1, CEP295NL, SYCP2, HNRNPCL4, DCSTAMP, CYP26C1, CCL23, HOXD10, STAB1, TMEM81, TMEM72, GAS1, IL33R, BPIFA2, LYL1, CD1E, IGFL3, GPR142, NEB, KCNMB1, HOXC9, GIMAP8, SLA2, PDE6A, ARSI, GPR35, IL27, ZNF835, MEIOSIN, L1TD1, CHIT1, PDZRN4, CX3CR1, TM6SF1, HMGCS2, FXYD2, KRT27, CXCR2, LINGO3, COL25A1, FOXE3, HTR2A, STEAP1B, TRAT1, PINX1, PCARE, BARX1, COL26A1, COLEC10, RHCG, TNFRSF18, SLC16A8, DRC7, DNAAF1, SLA, MAGEB6B, CEMP1, POMC, CLEC4G, OR51E1, C8B, CHI3L1, ZNF541, MST1, RCAN1, TMEM150B, TIGIT, GPR75, ZFP42, CCL7, WEE2, P2RY13, MS4A1, AQP7, MUC7, OR8A1, CLEC18B, CATIP, H4C4, LILRA5, MCEMP1, LOC102723407, RNF225, PPBP, OR6K2, NPTX2, C17orf107, VCX3A, VSTM1, ACOT6, WDR93, CYP2A7, CPAMD8, ALDH3B2, FCRL3, NLRP6, SYCP3, GDF10, TPBGL, SLC6A16, HGD, SCRG1, CDH5, PRDM12, NAT2, HESX1, XCL1, COL23A1, GRIK1, OPCML, ZNF223, TREML1, SEMA5B, CELA3A, LAD1, ITPRIPL1, CCL15, HAS1, ZNF844, ELOVL2, GRIN3A, EIF4EBP3, BICDL2, CFI, SVEP1, KRT6B, TNFSF12-TNFSF13, SNX32, RANBP3L, DNAJC25-GNG10, SPDYE2B, KCNAB1, GNA14, KCNK9, BARX2, TCP11X1, NTN5, VANGL2, TNNC1, RASGRP4, TRIM58, CLN5, PAGE3, GLYAT, BIRC7, MMP12, CD80, HCAR3, RNF39, RAD51AP2, DRC1, GSDMC, DYNLT2, C11orf86, HOXB6, SMTNL1, ZIK1, ALDH8A1, KCNE3, ABHD1, UMODL1, ABO, REG1A, SMIM32, CGREF1, DDX25, ZNF599, SPIB, PLA2G1B, SMIM10, CACNG6, PSG2, BEST4, TAS1R1, ZNF667, NPY4R, CLEC4C, MTARC1, ZFY, GNAT2, HEPACAM, WFIKKN1, DKK4, FAXDC2, ATP1A4, KIF1A, FAM170B, ADGRE3, TM9SF1, OR6K3, ATP10B, SPMIP7, COL6A6, AGRP, GRIK5, CTDNEP1, SPANXN1, PRSS2, SULT1A2, RIPOR2, AOC3, SLC35D2, KLHDC7B, LPAR5, TBCEL-TECTA, CLEC2D, ADAMDEC1, CKMT2, TULP1, TFF2, NUDT10, SUCNR1, KCNA10, CPA1, CLEC1B, KDM5D, HNRNPCL2, HPDL, AMIGO3, C4A, TPRG1, RNF103-CHMP3, RETN, JAML, CRACDL, ACSM1, ORM1, PPP1R17, SERPING1, TRIM10, KLF17, LPO, LOC102724652, RHBDL2, SPDYE1, GJB4, CCL18, TBC1D3D, PDE6G, C1QB, SPATS1, C16orf86, FCRL5, PTF1A, SLC35D3, LILRA6, MUC21, UCHL1, PDE6H, FFAR4, CALR3, SERPINA12, PLEKHG6, NXPE2, MMP2, CFAP126, SLAMF1, SLC36A3, COL14A1, CD93, SLCO2B1, RAB39B, DCHS2, MYH6, RNF224, TRPC6, PLVAP, CYP3A43, AMTN, IRGM, CCDC116, P2RY1, CR1, RNF17, PCDHGA2, ACAN, SYNPO2L, TTC23L, CAVIN4, SPATA9, POTEM, MAB21L2, NR1I3, GFI1, MC2R, PTGDR, TNFSF8, GPR55, CLEC4D, TRIM72, ZGLP1, TRPC5OS, CRYAB, AMY1A, ALOX15B, MEIKIN, SLC10A1, SMPD3, ZNF280D, TSLP, TSPAN11, CYP2C18, CTAGE15, EPX, TRPV4, PNMA8C, LRRC74A, ACTL10, FBP2, BLK, TMPRSS13, RGPD4, IGLON5, LY6G5C, OR2V2, GPBAR1, SRSF12, C10orf105, TRPV5, TPSAB1, CABP4, OR4M2, IRF4, CHST5, TTC24, NPIPB2, FBN2, TPPP2, SIRPD, CA6, COL1A2, TDRD10, PIWIL4, C19orf84, ENPP6, PTGDR2, DHRS9, ITGA11, SARS2, SPDYE2, GLT1D1, OR51M1, GOLGA6L10, SERPINA6, PAGR1, GPT, PSMA8, APOC2, FUT7, KRTAP21-2, TP63, UPK3A, BTLA, PLPP7, GPC3, ITIH3, PPP1R16B, OTOA, CTLA4, ADGRG5, ENTHD1, CD247, AKR1B15, EPN3, OLIG2, DEFA1B, C10orf143, HSF5, KCNRG, PNPLA1, ZNF665, MNDA, GIMAP7, DNAJC5G, CD5, DNMT3L
